Paper: PMC6547541 (part 12 of 20)
Source: Rummagene, which extracts columns of genes from supplementary tables. Genes are given as human symbols even where the study used another organism, and not in the table's order.

Column: 13059_2019_1713_MOESM2_ESM.xlsx-Clo_DN-Unnamed_13
Caption: regulatory changes that are invisible to current analytical approaches. Thus, we generated healthy and T**2**  MSigDB enrichments for gene sets with altered centrality. (XLSX 14300 kb)
Genes (366): JOSD1, SBF1, PGPEP1, PCSK7, BCL6, ZNF629, DDA1, TP53I11, H1-2, DDX11, MLXIP, MBD2, PTDSS2, NUDT22, NPAS2, PCNX3, SPTY2D1, DPP9, SH3BP5L, ZNF768, SRRD, LTBR, RPL22L1, CAMK1D, PTK2B, HCFC1, ERF, IRAK1, PIGO, SARS2, SLC25A30, WIPF2, FYRD1, TBC1D13, GRHPR, ARSB, CC2D1A, SPRED2, PDCD11, RAPGEF1, PTPA, SLC35D2, TLNRD1, PABPC4, BRD2, CIC, MTR, EIF2AK4, GSTM1, DENND2B, OTC, NCAPD2, NADK, DELE1, ZBTB16, MRPS16, HNRNPUL1, ATF5, TRABD, CES2, GNPTAB, MCAT, POLR2H, SPSB3, ENGASE, GANAB, USP42, ASL, DECR2, GPRC5C, PROSER1, NAA10, FKBP15, MKNK2, MED25, CAMK1, TTLL5, PBX1, PHRF1, SLC39A7, FDXR, NET1, RPS6KB2, LANCL2, KLHL18, CCNE1, TTC23, CDC34, SHPK, SYVN1, MIDN, RBPJ, DGAT1, SHKBP1, SELENOO, SCRIB, ZMIZ2, MPP7, GOLIM4, DDX49, MBTD1, TRIM62, CHAF1A, CROCC, ATF7, TMEM82, TFE3, MAP2K3, HAMP, SCAF1, UBXN8, PHETA1, TOMM40L, BICRA, RPIA, NAA60, CRIP3, SLC25A16, NOP14, ZNF440, PDSS2, MYBBP1A, TAF1C, SLC31A1, PARP10, STOX1, COQ4, TTC38, DDX43, MUC4, ARRB2, SEC24B, ATP2B4, CARM1, BAP1, WDR93, SLC25A15, NME2, ARHGEF1, GGA3, WIZ, TCF19, NACC1, ZNF213, FZD2, SRCAP, EMID1, NOL6, CSNK1G2, POLR3H, MGLL, TAF8, GAK, ZNF444, MCCC2, DMWD, KLRF1, RASL11A, TBCD, RIPOR1, CLPB, PRKDC, TCFL5, NOXA1, ZNF609, CLASRP, RNPEPL1, CCDC9, RNF167, PLEC, PMM2, PRCC, MCU, ZNF577, POLD1, ZNF362, WIPI2, IL17RE, E2F1, TTLL12, ALDH2, ZNF524, PEX26, COBLL1, RANBP10, HSBP1L1, TLCD2, SLC22A9, GFUS, TRIM8, DMKN, ATP13A1, TMEM63B, SLC35E1, DUS3L, GPR137C, MBD6, BCAR1, STX5, ARHGAP21, ZBTB7A, MPV17L, GATC, SETD1B, FBLN5, RPS6KA4, GSTA3, FAM168B, RPS2, AKT2, ARHGEF19, PORCN, FAM3A, NUP85, SYMPK, OCEL1, CTNND1, ZNF837, SETMAR, KBTBD12, SP1, PGAP3, TMEM129, SAMHD1, APOBEC3F, INTS1, ZSCAN5A, GET4, MTG1, PIP5K1C, KDM2A, MEN1, NEK3, RPL39, MLLT1, IREB2, WDR13, ITPKA, SLC4A2, PPRC1, NIPAL2, ZNF710, UTP14A, NCOA2, TP53INP1, CIAPIN1, SPRY1, TTC31, REXO1, RABEP2, RPUSD1, CCDC120, HES6, U2AF2, SLC2A8, CSRP1, ZFAND3, DHX34, SLC25A19, SEMA4G, FBRS, CTU1, PPP1R16A, DDX27, HM13, KCNMB3, RFT1, ORMDL3, SLC66A2, HMGXB3, MCM3AP, CBX4, CDR2, VHL, GFER, HIRA, CHEK2, ZNF326, MON1B, MMACHC, MRI1, CRAT, CTDSP1, KHSRP, INTS11, OPLAH, OSBPL7, H1-0, MAGOH, MRTFA, C11orf24, VARS2, EXOSC5, PPCDC, SEMA4B, RNF144A, TMEM223, FMO5, JMJD8, EMSY, IRF7, JAG2, GSTM4, MAPKAPK3, TRIM36, SULT1A1, ULBP2, TMEM220, BAX, SPAG17, H2AC6, ZNF664, SNRNP70, OGFR, SCYL1, DDX6, ZNF384, EEF2K, MTA2, KLC4, TMEM201, GNPNAT1, RB1CC1, LIAT1, GTF2H4, ZNF598, CCDC88B, MCM7, ITPRID2, MAD1L1, INPPL1, TRIB2, TOMM40, TCERG1, ATRN, CTIF, DAGLA, TMEM134, POLR2A, ALDH7A1, CTSC, SMPDL3B, ZFHX3, TICAM1, OTUD7B, STIM1, TAF1D, SPAG9, OXER1, MGRN1, SNRPA, BRAT1, RLIM, MUC3A, FBP1, HEXD, NOC4L, ORC1, ZC3H7B, MAPK7, NDST1, DHX37, TXNRD2, BCKDK, FAM89A, EDEM2

Column: 13059_2019_1713_MOESM2_ESM.xlsx-Clo_DN-Unnamed_14
Caption: regulatory changes that are invisible to current analytical approaches. Thus, we generated healthy and T**2**  MSigDB enrichments for gene sets with altered centrality. (XLSX 14300 kb)
Genes (348): GSTM1, TBC1D13, TMEM201, RPL22L1, NEK3, DAGLA, USP42, MLXIP, SHKBP1, PBX1, CCDC88B, PGAP3, RPS6KA4, CC2D1A, ZSCAN5A, PDCD11, GPRC5C, TRIB2, TXNRD2, CHEK2, AVPI1, ZMIZ2, MCU, RPS2, RNF167, PTK2B, MAP2K3, RB1CC1, TTC38, RABEP2, NAA60, SEMA4G, SPRED2, TP53I11, CSRP1, RPS6KB2, STX5, ZNF577, CROCC, NDST1, RASL11A, BCL6, NIPAL2, POLR2A, NOM1, TAF1C, TOMM40L, ARSB, MCM7, MON1B, DHX34, CTDSP1, PGPEP1, DHX37, OR2A7, PCNX3, TCF19, FAM3A, CRAT, GNPNAT1, FYRD1, ITPRID2, NCAPD2, GOLIM4, PPP1R16A, JAG2, NUP85, TAF8, CRIP3, PABPC4, ATF7, EEF2K, MAPK7, ZNF524, ZNF440, DDX11, GRHPR, NME2, SULT1A1, MCCC2, TMEM129, NAA10, SLC25A16, HEXD, MKNK2, GANAB, KBTBD12, CIC, NOC4L, HES6, JOSD1, WDR93, MLLT1, ZFAND3, KCNMB3, DECR2, TMEM223, NACC1, OCEL1, BICRA, TLCD2, SPAG17, IRF7, TTLL12, PMM2, TLNRD1, NOP14, RNPEPL1, EMID1, CTIF, RPIA, KDM2A, CTU1, FAM89A, CES2, PARP10, BRAT1, CACHD1, ZNF629, GSTM4, SEMA4B, TCFL5, VARS2, TMEM220, BCAR1, BCKDK, KLC4, RANBP10, OTC, TTC31, MMACHC, TCERG1, RFT1, MUC4, SLC35E1, GAK, MTG1, CCDC9, GFUS, IL17RE, INTS11, HMGXB3, MIDN, MAGOH, PROSER1, FDXR, BAX, U2AF2, INPPL1, FBP1, SLC39A7, SCYL1, SPRY1, ZNF444, WIPI2, ZNF598, CTSC, GATC, MTA2, DDX27, CTNND1, H1-0, TICAM1, SPAG9, RLIM, PHETA1, TRIM8, OSBPL7, ERF, SP1, UBXN8, COQ4, MED25, REXO1, ZBTB16, E2F1, SLC4A2, TRABD, ZC3H7B, RIPOR1, PPRC1, MGLL, SARS2, MBTD1, ZNF326, INTS1, SLC31A1, WIPF2, SYVN1, HIRA, DUS3L, MPP7, TTC23, PIGO, TAF1D, MCM3AP, POLD1, DENND2B, MAD1L1, ATP2B4, TBCD, TMEM134, VHL, SLC25A19, ZNF664, CCNE1, RBPJ, EXOSC5, ORC1, NCOA2, ORMDL3, SLC66A2, SAMHD1, GET4, EDEM2, PEX26, MCAT, PORCN, RPL39, CBX4, SLC25A30, ATF5, TOMM40, CSNK1G2, DGAT1, ALAD, MUC3A, TRIM62, ZNF609, TRIM36, CAMK1D, BRD2, ZFHX3, NOL6, RNF144A, HNRNPUL1, TP53INP1, SLC22A9, SRRD, HCFC1, OPLAH, OTUD7B, COBLL1, ZBTB7A, WIZ, LANCL2, LIAT1, BAP1, NET1, HM13, STOX1, PDSS2, PLEC, GTF2H4, MPV17L, MRTFA, SNRPA, NUDT22, SMPDL3B, DDX49, GNPTAB, EMSY, RAPGEF1, CAMK1, SLC25A15, SCAF1, PTPA, TTLL5, SCRIB, JMJD8, SEC24B, PTDSS2, CDC34, KHSRP, CHAF1A, SELENOO, POLR2H, FMO5, PCSK7, SNRNP70, ZNF362, DMWD, SBF1, UTP14A, MGRN1, ATAD3A, GSTA3, MYBBP1A, RPUSD1, H2AC6, ZNF213, SPSB3, DPP9, MAPKAPK3, MTR, FZD2, CARM1, STIM1, FBRS, MBD6, PIP5K1C, SPTY2D1, PPCDC, MRPS16, OGFR, FAM168B, SETMAR, ZNF384, MEN1, GGA3, PRCC, SETD1B, KLHL18, EIF2AK4, CLPB, MBD2, LTBR, SLC2A8, MRI1, ITPKA, ZNF837, NADK, SHPK, ZNF768, FKBP15, CIAPIN1, DELE1, DDX6, ASL, IRAK1, WDR13, ZNF710, POLR3H, IREB2, NPAS2, SH3BP5L, SYMPK, SLC35D2, SRCAP, TFE3, H1-2, FBLN5, PHRF1, TMEM63B, ARRB2, HAMP, PRKDC, ULBP2

Column: 13059_2019_1713_MOESM2_ESM.xlsx-Clo_DN-Unnamed_15
Caption: regulatory changes that are invisible to current analytical approaches. Thus, we generated healthy and T**2**  MSigDB enrichments for gene sets with altered centrality. (XLSX 14300 kb)
Genes (337): TAF8, OCEL1, RIPOR1, GOLIM4, ZNF444, CHEK2, CARM1, DHX34, PIP5K1C, SETMAR, CCDC9, TFE3, ATF7, GNPTAB, SNRNP70, GAK, BICRA, CTNND1, ZNF326, PPRC1, OPLAH, PARP10, FKBP15, NOP14, TTC31, HM13, CROCC, TLNRD1, SCYL1, RASL11A, CCNE1, PTDSS2, FBP1, BCAR1, ZFHX3, CDC34, PDSS2, GGA3, MTR, E2F1, TRABD, CSRP1, ZBTB7A, IL17RE, ASL, EIF2AK4, TRIM62, GSTM4, GTF2H4, SPAG17, NOC4L, ZNF629, MCU, RAPGEF1, VARS2, PRCC, PROSER1, SAMHD1, SLC25A16, ULBP2, ZNF664, TP53I11, PGPEP1, PBX1, CTDSP1, RPUSD1, DDA1, MAPK7, ORC1, NEK3, JMJD8, TICAM1, SLC35D2, TMEM129, ZNF768, DUS3L, KCNMB3, FBLN5, ZNF710, NCOA2, PTK2B, RPS6KB2, HSBP1L1, SNRPA, OTC, MPP7, DDX6, TBCD, SEMA4B, MRTFA, SLC25A30, GSTM1, OR2A7, MAPKAPK3, SRCAP, H2AC6, HES6, NPAS2, HNRNPUL1, ZNF598, TXNRD2, KLHL18, ZNF213, RABEP2, PCSK7, SLC22A9, SARS2, PGAP3, MUC3A, TMEM201, UBXN8, SHPK, PDCD11, PORCN, HAMP, SRRD, NAA60, MON1B, CAMK1D, MCAT, TCFL5, TBC1D13, MYBBP1A, MIDN, PIGO, WDR13, KDM2A, UTP14A, LIAT1, NACC1, GNPNAT1, NDST1, SYVN1, CC2D1A, CTSC, ARSB, PHETA1, OSBPL7, DDX27, INTS1, TCERG1, TAF1C, CAMK1, BCKDK, NIPAL2, POLR3H, GPRC5C, BAX, POLR2H, TP53INP1, NADK, TOMM40L, MEN1, ZBTB16, ZNF609, SLC39A7, RPS6KA4, PLEC, RNF167, SETD1B, NAA10, TTLL12, ZNF524, MUC4, POLD1, BRAT1, IRF7, RLIM, TLCD2, FYRD1, ZMIZ2, MBD6, DGAT1, TRIM36, EEF2K, MCM7, ORMDL3, SLC31A1, CIAPIN1, HCFC1, POLR2A, PPP1R16A, INPPL1, MGRN1, REXO1, MAD1L1, BRD2, SLC2A8, VHL, KHSRP, NET1, RPL39, NUP85, DMWD, U2AF2, ERF, RNF144A, ITPKA, OXER1, RPS2, SEMA4G, SPSB3, SLC4A2, SLC66A2, ZSCAN5A, SULT1A1, MAP2K3, NOL6, NCAPD2, TTC23, DELE1, PEX26, EMSY, MLXIP, MTA2, EDEM2, SPTY2D1, SP1, GRHPR, H1-0, TAF1D, TTC38, MCM3AP, CRAT, SCAF1, SLC35E1, ZNF362, TMEM134, MGLL, SYMPK, COBLL1, RNPEPL1, MED25, AVPI1, DENND2B, H1-2, MMACHC, ZNF384, HMGXB3, CHAF1A, SELENOO, MRPS16, GATC, DECR2, GANAB, MCCC2, DPP9, MPV17L, CSNK1G2, PPCDC, MBD2, SPRED2, USP42, TOMM40, TTLL5, STOX1, CIC, OGFR, MTG1, COQ4, RFT1, NOXA1, FBRS, RPIA, ZFAND3, ZC3H7B, SH3BP5L, KLC4, LANCL2, CCDC88B, SCRIB, HIRA, SMPDL3B, LTBR, TCF19, OTUD7B, PCNX3, BAP1, EXOSC5, IREB2, RBPJ, TMEM63B, STX5, GET4, HEXD, DDX43, PMM2, ZNF837, DHX37, TRIM8, MLLT1, ZNF440, DAGLA, MRI1, RB1CC1, FAM3A, JAG2, SLC25A15, SPAG9, DMKN, GFER, RPL22L1, RANBP10, NUDT22, JOSD1, CLASRP, MAGOH, WIZ, GFUS, PRKDC, TMEM223, EMID1, SLC25A19, FZD2, CCDC120, SEC24B, SPRY1, IRAK1, WIPI2, TRIB2, KLRF1, PHRF1, CTIF, PTPA, MKNK2, SBF1, SHKBP1, ALDH2, WIPF2, PABPC4, DDX11, FDXR, ITPRID2, STIM1, BCL6, NME2, CES2

Column: 13059_2019_1713_MOESM2_ESM.xlsx-Clo_DN-Unnamed_16
Caption: regulatory changes that are invisible to current analytical approaches. Thus, we generated healthy and T**2**  MSigDB enrichments for gene sets with altered centrality. (XLSX 14300 kb)
Genes (320): TOMM40L, MAPK7, ZNF524, RIPOR1, RPS6KB2, SLC4A2, DDX43, NAA10, PHETA1, DMWD, MEN1, KLC4, NOL6, ZNF326, TXNRD2, SH3BP5L, TMEM129, PCSK7, DGAT1, PARP10, CTDSP1, EIF2AK4, TMEM63B, BRAT1, NEK3, ORMDL3, POLR3H, GATC, INPPL1, POLR2A, NCAPD2, REXO1, BCKDK, ZNF768, SCRIB, ERF, MTG1, MCAT, PABPC4, OTUD7B, MGLL, CROCC, SETMAR, PPCDC, RPS6KA4, H2AC6, STOX1, PRCC, TOMM40, DDX11, DUS3L, IRF7, TBCD, HIRA, TCFL5, DDX6, TMEM201, PGPEP1, GGA3, TLCD2, ZC3H7B, MAGOH, CBX4, MAPKAPK3, VHL, TFE3, ORC1, RFT1, SLC35D2, FAM3A, KBTBD12, SLC66A2, LTBR, GNPTAB, OR2A7, PPP1R16A, NUP85, TP53INP1, SLC25A15, GFUS, SHPK, MLXIP, KLHL18, OCEL1, ZNF664, TRIM62, SEMA4G, ZNF384, FBP1, SLC39A7, ENGASE, RPIA, ITPRID2, ZNF362, CSNK1G2, TCF19, JAG2, ZNF440, TMEM134, NACC1, SLC35E1, MRI1, USP42, BCL6, RBPJ, PTPA, STIM1, MED25, HEXD, CDC34, SLC25A30, SRCAP, EMID1, MYBBP1A, INTS1, CTU1, WIPF2, TTC38, MCCC2, SETD1B, SARS2, PEX26, OSBPL7, H1-2, ZNF577, COBLL1, ALDH7A1, GRHPR, PHRF1, SEC24B, SPAG9, NPAS2, TTLL5, CARM1, CSRP1, CHEK2, NDST1, LANCL2, INTS11, WIPI2, OXER1, TAF8, ITPKA, GANAB, GSTM4, PRKDC, HM13, TTLL12, RPS2, ZNF598, KLRF1, SLC31A1, COQ4, ZNF444, RPL39, RAPGEF1, MRTFA, SEMA4B, SELENOO, SHKBP1, CRAT, PIP5K1C, POLR2H, PPRC1, TCERG1, PMM2, MCU, FAM168B, PTDSS2, SCYL1, SP1, U2AF2, MKNK2, SAMHD1, HNRNPUL1, PCNX3, NME2, RABEP2, SLC25A16, GSTA3, RNF167, DHX34, TTC31, MTA2, DDX27, MBD6, FKBP15, MAD1L1, RLIM, CTSC, ZBTB7A, BCAR1, BAX, WDR13, CAMK1, TLNRD1, ZMIZ2, SMPDL3B, SPRED2, MMACHC, CAMK1D, TRIM36, SNRNP70, PROSER1, PGAP3, ZNF609, ZNF213, SPSB3, SLC2A8, TMEM220, EEF2K, C11orf24, HES6, BRD2, OTC, NOXA1, SBF1, MUC4, SULT1A1, TICAM1, STX5, CTIF, ULBP2, CCNE1, WIZ, IRAK1, SLC25A19, PBX1, MRPS16, CTNND1, NOP14, SPAG17, KCNMB3, FDXR, GPRC5C, NCOA2, TBC1D13, RNF144A, POLD1, IREB2, TRIB2, GFER, KDM2A, GTF2H4, RB1CC1, PDCD11, DDX49, SLC22A9, MGRN1, EXOSC5, FBRS, SPRY1, MPP7, IL17RE, SNRPA, ZBTB16, FZD2, UTP14A, SYMPK, DHX37, E2F1, MBTD1, TRIM8, CIAPIN1, RPL22L1, RASL11A, ATP2B4, DAGLA, NET1, FYRD1, DENND2B, RPUSD1, KHSRP, PIGO, MPV17L, VARS2, TP53I11, FBLN5, PDSS2, BAP1, MIDN, MAP2K3, FMO5, SYVN1, MBD2, ZNF710, OGFR, SPTY2D1, DELE1, EDEM2, MCM7, MTR, TAF1C, EPOP, ATAD3A, PTK2B, JOSD1, TRABD, PORCN, NADK, ZFHX3, ZNF629, HAMP, MCM3AP, TMEM223, CIC, RNPEPL1, CACHD1, RANBP10, H1-0, PLEC, NIPAL2, TAF1D, GOLIM4, ZFAND3, GSTM1, UBXN8, NAA60, HCFC1, NOC4L

Column: 13059_2019_1713_MOESM2_ESM.xlsx-Clo_DN-Unnamed_17
Caption: regulatory changes that are invisible to current analytical approaches. Thus, we generated healthy and T**2**  MSigDB enrichments for gene sets with altered centrality. (XLSX 14300 kb)
Genes (302): SRRD, MED25, GNPTAB, GATC, SNRPA, MUC3A, MLLT1, MLXIP, ULBP2, TICAM1, PTDSS2, USP42, OTC, SLC22A9, INPPL1, MEN1, H2AC6, KCNMB3, PMM2, TBCD, PDCD11, TP53INP1, CHEK2, BCL6, MAGOH, FBP1, CAMK1, STX5, SPSB3, SLC35D2, KBTBD12, KLRF1, MBD6, ZFHX3, SETMAR, MBTD1, TTC38, SLC66A2, EIF2AK4, RLIM, TCF19, TOMM40L, SLC31A1, MRTFA, HNRNPUL1, RFT1, MPV17L, FAM168B, NACC1, CAMK1D, SEMA4G, MCCC2, RB1CC1, SMPDL3B, SNRNP70, RNPEPL1, SRCAP, POLR2H, SBF1, GRHPR, ORMDL3, SYMPK, RNF167, SPTY2D1, DENND2B, HAMP, JAG2, MTR, SP1, NET1, TTLL5, CLPB, MAPKAPK3, STOX1, ZFAND3, RPL39, DGAT1, CBX4, RPUSD1, H1-2, SLC25A16, MCU, ZNF609, PLEC, TTLL12, LIAT1, ZNF326, SPAG9, DDX6, TXNRD2, TRIM8, FKBP15, GANAB, NAA60, ZNF384, SETD1B, PEX26, NDST1, IRAK1, U2AF2, PHRF1, TBC1D13, ITPKA, ZNF768, MGLL, WDR13, CTIF, NME2, GNPNAT1, POLR2A, NPAS2, DDX49, CTNND1, TRABD, TCFL5, TMEM63B, RBPJ, OSBPL7, DPP9, CC2D1A, CDC34, ZNF710, RAPGEF1, BCKDK, OCEL1, ZNF444, NUP85, GET4, NUDT22, SEC24B, VHL, EEF2K, LTBR, BRAT1, ZBTB7A, MBD2, TMEM129, ZNF362, INTS1, PTK2B, NOM1, NAA10, PPCDC, SCRIB, E2F1, MYBBP1A, RPS6KB2, HES6, HM13, KDM2A, RPL22L1, GAK, PRCC, ENGASE, SLC2A8, ZSCAN5A, PGPEP1, ZNF524, ZNF440, SHPK, SLC25A15, TTC23, OTUD7B, CES2, CARM1, TLNRD1, TAF1C, MTG1, PTPA, GFER, ZNF629, GPRC5C, PROSER1, DHX37, ZNF213, SLC25A19, ZBTB16, PHETA1, PCNX3, TMEM201, GSTA3, PGAP3, OPLAH, MGRN1, ITPRID2, RABEP2, PBX1, SLC4A2, CTDSP1, SAMHD1, MIDN, GSTM4, PARP10, SHKBP1, PPRC1, PIGO, FMO5, TOMM40, GOLIM4, WIPI2, SARS2, ZNF664, DELE1, ZNF598, POLD1, BRD2, GTF2H4, TMEM134, TMEM223, PRKDC, CLASRP, STIM1, TMEM220, WIZ, IREB2, COQ4, GSTM1, CTSC, VARS2, SLC35E1, PABPC4, KLC4, ZC3H7B, RNF144A, ORC1, TCERG1, RPS2, FZD2, MUC4, RPS6KA4, WIPF2, BCAR1, PDSS2, CROCC, UTP14A, CCNE1, FBLN5, TLCD2, EMID1, MRPS16, GFUS, ZMIZ2, PPP1R16A, MON1B, SPAG17, FYRD1, SYVN1, FDXR, TRIM36, SPRY1, NCAPD2, FBRS, H1-0, TAF8, MAP2K3, EXOSC5, SEMA4B, OGFR, TAF1D, DDA1, HCFC1, UBXN8, SLC39A7, MTA2, CIC, KLHL18, IRF7, EMSY, PCSK7, TFE3, MAPK7, MAD1L1, PIP5K1C, POLR3H, SULT1A1, CRAT, JOSD1, IL17RE, RANBP10, DHX34, RIPOR1, TRIB2, TP53I11, CIAPIN1, DUS3L, TRIM62, HIRA, KHSRP, SPRED2, MKNK2, OXER1, ARHGEF19, SLC25A30, PORCN, DDX11, SH3BP5L, MRI1, NOL6, NCOA2, EDEM2, NIPAL2, MCM7

Column: 13059_2019_1713_MOESM2_ESM.xlsx-Clo_DN-Unnamed_18
Caption: regulatory changes that are invisible to current analytical approaches. Thus, we generated healthy and T**2**  MSigDB enrichments for gene sets with altered centrality. (XLSX 14300 kb)
Genes (275): PTPA, TMEM63B, TMEM223, MBD2, CARM1, TOMM40, PPRC1, PRKDC, ERF, STX5, RNF144A, POLD1, LTBR, UTP14A, MRTFA, H1-0, DUS3L, HNRNPUL1, GSTM4, SH3BP5L, PCNX3, SMPDL3B, ZNF609, PDCD11, SPRY1, ITPRID2, SLC25A15, PIGO, TTLL12, MBD6, INTS1, IREB2, ZNF629, PRCC, FMO5, TP53I11, PIP5K1C, DHX34, SLC25A16, OCEL1, BRAT1, SHPK, OR2A7, DDX11, U2AF2, ZNF577, MON1B, CCDC9, PABPC4, GTF2H4, MBTD1, NDST1, TXNRD2, ZNF598, FYRD1, NOC4L, ORMDL3, RBPJ, SEC24B, MKNK2, OTUD7B, SCYL1, PGAP3, SNRPA, SRRD, WDR13, ZNF664, LANCL2, MAGOH, LIAT1, CIAPIN1, RANBP10, CLPB, RLIM, USP42, NOL6, MED25, WIPI2, INPPL1, HCFC1, SULT1A1, ZNF384, CDC34, KLHL18, SYMPK, JOSD1, ZMIZ2, CHAF1A, CRAT, RPL22L1, MYBBP1A, ZBTB16, TAF8, PLEC, NOM1, FDXR, CTDSP1, MGLL, TRIB2, TRIM8, CTU1, IRAK1, GRHPR, ZNF326, ULBP2, HAMP, SLC31A1, KHSRP, MTA2, OGFR, NCAPD2, SPSB3, MAPKAPK3, STIM1, ZFAND3, MLXIP, SLC2A8, ZNF362, EXOSC5, DENND2B, PORCN, ZNF710, ZNF768, SLC22A9, TRABD, TBCD, TCF19, GAK, JAG2, CSRP1, TLCD2, FBP1, MGRN1, GET4, OPLAH, NOP14, GGA3, SLC35D2, TMEM201, E2F1, MTG1, STOX1, DDX6, SETMAR, NEK3, SELENOO, SLC35E1, PHETA1, RAPGEF1, JMJD8, H1-2, SEMA4B, TFE3, EIF2AK4, CCNE1, ZNF524, CSNK1G2, GOLIM4, POLR2H, CBX4, BICRA, RB1CC1, EEF2K, SNRNP70, MCAT, ZBTB7A, CAMK1D, TRIM36, TLNRD1, SPTY2D1, KLC4, MPP7, SLC4A2, DGAT1, MEN1, SCAF1, CAMK1, ARL8A, PTK2B, MIDN, MAP2K3, SAMHD1, IRF7, NPAS2, TICAM1, RABEP2, GPRC5C, RNF167, KDM2A, MUC3A, NAA10, GANAB, MCU, RPL39, PARP10, TCFL5, SP1, ZNF444, SPRED2, MAPK7, GFUS, PBX1, MUC4, CTNND1, TCERG1, MPV17L, DAGLA, FKBP15, SYVN1, ITPKA, OTC, GFER, RPS6KB2, MRPS16, ZFHX3, HES6, NUDT22, NME2, TBC1D13, EDEM2, CHEK2, TTLL5, MCM3AP, TAF1C, TRIM62, TOMM40L, SETD1B, RPUSD1, PCSK7, SHKBP1, PDSS2, FZD2, MMACHC, RPS2, SBF1, HIRA, ORC1, NCOA2, TP53INP1, PEX26, MRI1, RNPEPL1, SPAG9, GSTM1, MAD1L1, NAA60, TMEM134, VHL, SCRIB, MLLT1, PPCDC, PGPEP1, WIZ, PTDSS2, HM13, H2AC6, TMEM129, MCCC2, WIPF2, SRCAP, RPS6KA4, MCM7, TAF1D, DMKN, RPIA, SLC25A30, PHRF1, UBXN8, TTC38, POLR2A, SLC39A7, SEMA4G, CIC, NET1, ZC3H7B

Column: 13059_2019_1713_MOESM2_ESM.xlsx-Clo_DN-Unnamed_19
Caption: regulatory changes that are invisible to current analytical approaches. Thus, we generated healthy and T**2**  MSigDB enrichments for gene sets with altered centrality. (XLSX 14300 kb)
Genes (262): SLC25A30, OSBPL7, WIPI2, ZNF440, TOMM40, HNRNPUL1, IL17RE, TRIM36, SCRIB, NME2, TAF1D, ORC1, PTPA, RNPEPL1, TFE3, MUC4, GSTM4, NAA60, PPP1R16A, SLC25A16, ERF, IREB2, PGPEP1, PBX1, FAM168B, KDM2A, SLC35D2, JAG2, PRKDC, ZNF384, PIP5K1C, H2AC6, TMEM201, SHPK, UTP14A, POLR2H, CLPB, MCM7, MGLL, FKBP15, NDST1, SYVN1, MUC3A, OTUD7B, SCYL1, HAMP, NOC4L, STX5, TOMM40L, CAMK1, IRF7, FYRD1, MTG1, PIGO, TXNRD2, OTC, WDR13, SBF1, RBPJ, TTLL12, MCM3AP, KHSRP, HM13, ZMIZ2, ZNF362, H1-2, NACC1, RNF167, IRAK1, MBTD1, PLEC, TCFL5, GNPNAT1, CHAF1A, TBCD, SEMA4B, NCAPD2, PMM2, NUDT22, POLD1, DDX27, TCF19, FBP1, ZNF768, RLIM, MAPKAPK3, ZNF598, TTLL5, DENND2B, DAGLA, POLR3H, PDCD11, NPAS2, VHL, MCCC2, MIDN, CIC, USP42, PTK2B, SETMAR, SAMHD1, SYMPK, SNRNP70, MYBBP1A, DDX11, NOXA1, GFER, KLRF1, TAF8, TMEM129, HIRA, SLC66A2, SLC39A7, TBC1D13, DHX34, MPV17L, CTU1, MED25, TAF1C, SELENOO, SLC2A8, NEK3, ARRB2, MBD2, RANBP10, PHRF1, TMEM63B, COQ4, PTDSS2, TCERG1, NOP14, SMPDL3B, MGRN1, TMEM223, HES6, NET1, LANCL2, ZNF609, H1-0, GGA3, GFUS, ZBTB16, NOL6, RPL22L1, ORMDL3, TMEM134, STIM1, ZNF664, SP1, PPCDC, NADK, OGFR, VARS2, HCFC1, MAP2K3, DHX37, ZNF326, MAGOH, SPRED2, RPS2, SPAG17, KLHL18, MCAT, FDXR, SEMA4G, U2AF2, SLC4A2, NCOA2, TP53I11, RPL39, ZFAND3, SPAG9, CHEK2, RPS6KB2, TP53INP1, PCSK7, SPSB3, INPPL1, SLC35E1, MRPS16, MKNK2, RPS6KA4, MEN1, GAK, RNF144A, MTR, OCEL1, ZBTB7A, BICRA, SEC24B, E2F1, LTBR, REXO1, WIPF2, NUP85, CCDC88B, SULT1A1, STOX1, TRABD, GPRC5C, PORCN, ULBP2, SPRY1, EMID1, CCNE1, TRIM8, MAPK7, TRIM62, TLNRD1, SNRPA, MON1B, SRCAP, EDEM2, NAA10, SRRD, POLR2A, DMWD, SLC31A1, PCNX3, JOSD1, CARM1, MRI1, RB1CC1, TICAM1, FZD2, PABPC4, MMACHC, CTDSP1, DDX6, RPIA, PDSS2, MCU, EIF2AK4, ZNF710, DELE1, GATC, RAPGEF1, TRIB2, MRTFA, GANAB, ZC3H7B, SLC22A9, PARP10, RABEP2, ITPKA, TTC38, GTF2H4, RPUSD1, GNPTAB, EEF2K, ITPRID2, GRHPR, WIZ, CTSC, ZNF524, MTA2, SLC25A15, ZFHX3, SLC25A19, ZNF629, CDC34, MAD1L1

Column: 13059_2019_1713_MOESM2_ESM.xlsx-Clo_DN-Unnamed_20
Caption: regulatory changes that are invisible to current analytical approaches. Thus, we generated healthy and T**2**  MSigDB enrichments for gene sets with altered centrality. (XLSX 14300 kb)
Genes (225): ITPKA, HIRA, SLC66A2, ZNF362, TTC38, MAPK7, SLC31A1, PEX26, MTR, SNRPA, NOC4L, SARS2, PMM2, PORCN, MCU, ZNF609, NEK3, CIC, CTDSP1, LTBR, SLC25A15, SAMHD1, ZNF577, ASL, MLLT1, RPS6KA4, TRIM62, SPSB3, TCFL5, NCAPD2, SLC35E1, H2AC6, SNRNP70, POLR2H, SPAG9, SH3BP5L, CROCC, PPP1R16A, VHL, CRAT, USP42, PDCD11, TXNRD2, FKBP15, GFUS, PTK2B, TMEM134, RB1CC1, NOP14, GSTA3, SLC25A16, SPRY1, MCM7, CES2, MAP2K3, SLC39A7, GSTM1, PHRF1, DHX34, TMEM223, TCF19, POLR2A, HAMP, NOXA1, MPP7, DHX37, ZNF384, HES6, GRHPR, KHSRP, SP1, KBTBD12, PTPA, H1-2, NUP85, MAPKAPK3, RNPEPL1, OTC, PCSK7, RPS2, MKNK2, KDM2A, ITPRID2, JAG2, TBCD, JOSD1, HMGXB3, TAF1C, DENND2B, SCYL1, ZNF710, RNF167, OGFR, POLR3H, FMO5, CDC34, SLC25A19, SETD1B, ZBTB16, ZFHX3, MMACHC, WIPF2, MLXIP, SETMAR, PTDSS2, SPTY2D1, NAA60, TTLL12, NET1, GAK, DECR2, ORC1, ZBTB7A, HCFC1, HNRNPUL1, OSBPL7, NAA10, NDST1, ZNF629, TRIM8, SPRED2, NPAS2, TFE3, OTUD7B, TMEM129, ZNF444, STX5, TOMM40, UBXN8, EDEM2, SEMA4B, ZC3H7B, NOL6, MAD1L1, DDA1, IRAK1, RAPGEF1, SLC2A8, RPS6KB2, PBX1, ERF, NME2, MCCC2, MPV17L, CCNE1, NACC1, MIDN, IREB2, OPLAH, MEN1, TMEM201, SLC25A30, FZD2, JMJD8, NADK, SBF1, IRF7, MRTFA, MBTD1, SEMA4G, ZSCAN5A, TAF8, PIP5K1C, GNPTAB, SHPK, REXO1, TICAM1, ULBP2, ZNF326, SCRIB, EIF2AK4, GGA3, MUC4, U2AF2, EEF2K, E2F1, SLC4A2, TRIM36, ZMIZ2, MBD2, TAF1D, SEC24B, SYMPK, PGAP3, NCOA2, SMPDL3B, RPIA, TP53INP1, RLIM, SULT1A1, PCNX3, PRKDC, RABEP2, WIPI2, MTA2, INPPL1, WDR13, MBD6, DDX6, TRIB2, GTF2H4, OCEL1, RBPJ, ZNF524, SRCAP, TTLL5, POLD1, HM13, ORMDL3, MAGOH, FBP1, RPL39, SHKBP1, UTP14A, WIZ, CLPB, STIM1, H1-0, ZNF768, MYBBP1A, DDX27, CSNK1G2, MGLL, PPCDC, CHEK2

Column: 13059_2019_1713_MOESM2_ESM.xlsx-Clo_DN-Unnamed_21
Caption: regulatory changes that are invisible to current analytical approaches. Thus, we generated healthy and T**2**  MSigDB enrichments for gene sets with altered centrality. (XLSX 14300 kb)
Genes (214): SPAG9, UTP14A, PLEC, TRIM8, SHKBP1, PABPC4, ITPRID2, MRI1, TCFL5, TTLL12, VHL, HCFC1, SLC31A1, SLC4A2, SYVN1, NCAPD2, ERF, NDST1, ZNF384, OCEL1, KBTBD12, OR2A7, CTU1, SULT1A1, TP53INP1, RPL39, TMEM201, MBD2, DDX11, PTDSS2, TCERG1, GET4, WIPF2, PIGO, CIAPIN1, GAK, STX5, SPRED2, SEC24B, KLC4, PCSK7, NOC4L, MLXIP, SETMAR, NIPAL2, MAPKAPK3, U2AF2, SH3BP5L, CHEK2, RNF144A, ITPKA, DMWD, INTS1, SNRNP70, MTR, MED25, PTPA, MRTFA, CTSC, TOMM40, NAA10, MTG1, PARP10, MTA2, PRKDC, ATF5, PDSS2, STIM1, SBF1, SCRIB, H1-0, MCCC2, SEMA4B, IRF7, CLASRP, PTK2B, ZNF710, H1-2, IL17RE, MMACHC, MGLL, POLR3H, SLC25A19, RAPGEF1, TBC1D13, GPRC5C, NPAS2, TTC23, MCU, MEN1, SPRY1, NADK, KHSRP, PDCD11, HMGXB3, SCAF1, SPTY2D1, ZNF362, DDX49, PORCN, ORC1, DDX6, HES6, ZBTB7A, SYMPK, SLC25A15, DDX43, FYRD1, WIPI2, RNPEPL1, GATC, PEX26, LTBR, PCNX3, E2F1, PPP1R16A, PMM2, ZNF326, GFUS, TBCD, CSNK1G2, USP42, MYBBP1A, SP1, ZNF524, TAF1D, GNPTAB, NUP85, TCF19, SHPK, WDR93, PBX1, TAF1C, NET1, IRAK1, MCM3AP, SLC35D2, SCYL1, GSTM4, OTUD7B, GNPNAT1, CTIF, NOP14, MCAT, EDEM2, TRIM36, MON1B, RPS6KB2, DENND2B, RB1CC1, NEK3, SNRPA, RLIM, DUS3L, MPV17L, EXOSC5, ZBTB16, MCM7, RPIA, RASL11A, OTC, ZNF629, DGAT1, HM13, MAD1L1, RFT1, STOX1, RBPJ, MBD6, EEF2K, SPAG17, UBXN8, MAPK7, ZFHX3, TRIM62, POLD1, MAP2K3, TAF8, TOMM40L, SMPDL3B, RPS2, SEMA4G, TTLL5, SLC39A7, HIRA, TMEM82, TFE3, SLC66A2, HNRNPUL1, NME2, MKNK2, VARS2, SLC25A16, TXNRD2, MLLT1, INPPL1, OSBPL7, NCOA2, TRIB2, ULBP2, GTF2H4, GSTA3, DAGLA, POLR2H, ZMIZ2, RIPOR1, FBLN5, SAMHD1, POLR2A, TP53I11, ORMDL3, GSTM1, PRCC, ZNF213

Column: 13059_2019_1713_MOESM2_ESM.xlsx-Clo_DN-Unnamed_22
Caption: regulatory changes that are invisible to current analytical approaches. Thus, we generated healthy and T**2**  MSigDB enrichments for gene sets with altered centrality. (XLSX 14300 kb)
Genes (205): PIGO, RPL22L1, PTK2B, IRF7, NDST1, OXER1, ZNF598, CTDSP1, SLC25A19, ZNF444, NOP14, DDX6, MKNK2, MBD6, GSTM1, MTG1, PBX1, EIF2AK4, PRKDC, MTA2, TOMM40, SP1, PTPA, RNF167, BICRA, GTF2H4, RBPJ, VARS2, MGRN1, NAA10, SPAG9, FAM89A, MPV17L, HM13, HMGXB3, CTNND1, PLEC, ITPKA, MCM7, GSTM4, MPP7, INPPL1, DMKN, ZNF213, PARP10, SLC25A15, RPS2, FBP1, SEMA4G, MRTFA, ZNF384, SLC66A2, U2AF2, NET1, RPIA, SPSB3, TFE3, MRPS16, EDEM2, TTC38, LTBR, MBTD1, TBC1D13, OTC, MIDN, ORMDL3, STOX1, MAPKAPK3, SCRIB, SPRY1, H2AC6, RB1CC1, POLR2H, MLXIP, NOXA1, NCOA2, POLR3H, TAF8, PABPC4, RNF144A, TXNRD2, OGFR, PGPEP1, SBF1, TAF1D, MAPK7, TBCD, SLC31A1, IRAK1, TICAM1, GANAB, TTLL12, TRIM8, NOL6, SEMA4B, SRCAP, TTC31, SARS2, WIZ, KLHL18, MAD1L1, EEF2K, SLC39A7, TRIM36, DDX27, WIPF2, PORCN, SNRNP70, RPL39, ZMIZ2, SCYL1, JAG2, TMEM223, UTP14A, RAPGEF1, ZBTB7A, ORC1, NME2, STIM1, TMEM201, NCAPD2, STX5, PPP1R16A, JMJD8, DENND2B, HIRA, SPRED2, ZNF362, PCNX3, MCU, FBRS, ZBTB16, ZNF768, HAMP, PPRC1, SLC2A8, MBD2, TRABD, OTUD7B, SLC35D2, SLC25A16, SNRPA, PRCC, TRIM62, SRRD, RPUSD1, HES6, ATRN, H1-0, GSTA3, PROSER1, PDSS2, POLD1, INTS1, EMID1, SPAG17, OSBPL7, DDX49, TTLL5, DHX34, PGAP3, IREB2, MAP2K3, MRI1, RANBP10, RABEP2, NIPAL2, NAA60, KLC4, TCF19, SYMPK, GNPTAB, MED25, TCERG1, ZFAND3, NUP85, DDX11, OPLAH, TP53INP1, CTSC, PHRF1, TRIB2, MEN1, SETMAR, E2F1, SEC24B, SLC4A2, ZFHX3, SYVN1, MTR, SAMHD1, GET4, POLR2A, MLLT1, MMACHC, MAGOH, MYBBP1A, RNPEPL1, NEK3, PDCD11, MGLL, CRAT, NPAS2, KHSRP, SHPK

Column: 13059_2019_1713_MOESM2_ESM.xlsx-Clo_DN-Unnamed_23
Caption: regulatory changes that are invisible to current analytical approaches. Thus, we generated healthy and T**2**  MSigDB enrichments for gene sets with altered centrality. (XLSX 14300 kb)
Genes (188): STX5, FBLN5, RASL11A, H1-0, NEK3, TMEM129, NET1, HNRNPUL1, MED25, SLC25A16, GPRC5C, ZBTB7A, RABEP2, SLC25A15, PGAP3, MCM7, TRABD, POLR2H, OSBPL7, PMM2, HIRA, HAMP, GOLIM4, ZNF384, ZNF664, ZNF629, PTK2B, PABPC4, UTP14A, PIGO, NDST1, WIPF2, MCM3AP, ZNF768, JAG2, NACC1, DDX43, SPRY1, RAPGEF1, IRAK1, OTUD7B, H1-2, RPL39, ZBTB16, GSTM1, DENND2B, SARS2, SLC2A8, ZNF710, MEN1, MAP2K3, SAMHD1, DDX27, TBCD, EIF2AK4, ULBP2, ENGASE, IL17RE, LANCL2, PORCN, PHRF1, JOSD1, PRKDC, TMEM134, TP53I11, TFE3, SCYL1, E2F1, TMEM223, MAPKAPK3, SLC4A2, PPRC1, ZMIZ2, NADK, POLD1, SBF1, MYBBP1A, RPS2, MTG1, ZFHX3, NOXA1, SLC25A19, KLC4, KHSRP, DDX6, MGLL, TTLL5, SPTY2D1, UBXN8, RLIM, MBD2, ZNF326, SP1, SEMA4B, TCERG1, ZFAND3, NAA60, OR2A7, VARS2, ZNF609, SULT1A1, RB1CC1, TTC23, WDR93, MRPS16, MPP7, ERF, KDM2A, TTC38, RNF144A, RFT1, PROSER1, NUP85, SEMA4G, OTC, KCNMB3, SLC35E1, RPS6KB2, INPPL1, SH3BP5L, FBP1, SLC31A1, DELE1, NME2, TAF1C, MLLT1, DAGLA, TOMM40, EXOSC5, ZNF213, MAGOH, RBPJ, PBX1, CTIF, ZNF444, SLC22A9, ORMDL3, HMGXB3, CTNND1, SEC24B, SMPDL3B, MBD6, FYRD1, SLC39A7, EDEM2, PCSK7, TICAM1, MRTFA, RNF167, TRIB2, POLR2A, GET4, MRI1, NCOA2, MAPK7, MMACHC, HCFC1, PIP5K1C, VHL, TBC1D13, PTPA, TAF1D, RANBP10, MIDN, NPAS2, NCAPD2, EEF2K, FDXR, SPAG9, POLR3H, MTR, GAK, CTSC, PDCD11, SPRED2, ORC1, SYVN1, BCL6, PLEC, STIM1, SPAG17, INTS1, TRIM8, LTBR, PARP10, SCRIB, ITPKA, FZD2

Column: 13059_2019_1713_MOESM2_ESM.xlsx-Clo_DN-Unnamed_24
Caption: regulatory changes that are invisible to current analytical approaches. Thus, we generated healthy and T**2**  MSigDB enrichments for gene sets with altered centrality. (XLSX 14300 kb)
Genes (180): PARP10, FMO5, RLIM, GGA3, NET1, ZBTB16, MAPKAPK3, MRI1, RPS6KA4, MBTD1, NIPAL2, STX5, GFUS, SP1, NADK, ERF, MBD2, NOL6, ITPRID2, PDSS2, POLR2A, NUP85, ITPKA, SYMPK, MBD6, VHL, TBC1D13, TTLL12, TAF1D, MKNK2, GAK, SLC25A19, ORC1, DDX49, UBXN8, SULT1A1, PMM2, PTPA, RAPGEF1, POLD1, PPRC1, H1-2, RANBP10, SLC25A16, PBX1, SHPK, SPRED2, RABEP2, ZFAND3, EIF2AK4, MEN1, KHSRP, RNF167, RNF144A, DENND2B, KLHL18, MGLL, PORCN, ZFHX3, ORMDL3, SLC4A2, OTC, FKBP15, MAP2K3, ZNF444, SCRIB, CTSC, TBCD, SLC35E1, RNPEPL1, GSTM1, PRKDC, SEC24B, INPPL1, SLC39A7, DAGLA, SETMAR, SBF1, EEF2K, SRCAP, SNRNP70, PGAP3, MIDN, FYRD1, FBP1, HM13, NCAPD2, JAG2, WIPI2, STIM1, TOMM40, E2F1, DDX43, PIGO, SPAG9, OSBPL7, PTDSS2, TFE3, ENGASE, GATC, NOM1, TXNRD2, RBPJ, ZNF710, RPL22L1, NUDT22, MLLT1, MCU, DELE1, GSTM4, SLC25A30, FZD2, TCFL5, SYVN1, PGPEP1, SPRY1, USP42, ZNF362, SLC31A1, HNRNPUL1, TLNRD1, TICAM1, TOMM40L, TRIB2, TP53INP1, VARS2, MAPK7, SCYL1, PEX26, FAM168B, SLC2A8, MED25, GTF2H4, SLC35D2, NPAS2, SAMHD1, TRIM8, RPS2, PLEC, PDCD11, IRAK1, SRRD, SEMA4B, H2AC6, MAD1L1, MPV17L, HCFC1, SEMA4G, TRIM62, MCAT, PRCC, NCOA2, KDM2A, MCM7, RB1CC1, ZBTB7A, NAA10, U2AF2, FDXR, IRF7, DHX34, SCAF1, SPSB3, DDX6, LTBR, TMEM201, NACC1, RPUSD1, BRD2, PCSK7, MTA2, NOC4L, H1-0, SNRPA, POLR2H, PTK2B, MRTFA, ZNF326, MTG1, HES6

Column: 13059_2019_1713_MOESM2_ESM.xlsx-Clo_DN-Unnamed_25
Caption: regulatory changes that are invisible to current analytical approaches. Thus, we generated healthy and T**2**  MSigDB enrichments for gene sets with altered centrality. (XLSX 14300 kb)
Genes (168): SNRPA, PIGO, ZSCAN5A, NUP85, UTP14A, SLC4A2, RNPEPL1, MAPK7, PLEC, SEMA4G, PDSS2, MCM7, FAM3A, FZD2, SLC2A8, TP53I11, TMEM129, TOMM40, NEK3, EMSY, FBRS, SMPDL3B, MAPKAPK3, SLC25A15, ZC3H7B, HAMP, DDX6, SH3BP5L, OPLAH, SBF1, JAG2, TMEM201, SLC39A7, GATC, ZNF629, TFE3, TXNRD2, PRKDC, HNRNPUL1, DHX34, KLHL18, SHKBP1, MLLT1, SPRED2, GFUS, PPP1R16A, GTF2H4, MED25, POLR2H, POLD1, RLIM, MAP2K3, E2F1, STX5, RPS2, NOL6, RPL39, MBD2, RNF144A, UBXN8, TCFL5, HIRA, NPAS2, TRIM62, GAK, GGA3, U2AF2, MEN1, RB1CC1, TOMM40L, ERF, RABEP2, PTK2B, SYMPK, HM13, MAD1L1, SELENOO, ZBTB16, NAA60, IRAK1, PRCC, TBCD, MPP7, GNPNAT1, MGRN1, ITPKA, PABPC4, DAGLA, RPS6KA4, NME2, MRTFA, ITPRID2, TCERG1, SPAG17, TTC23, TICAM1, OTC, SLC25A30, TRABD, PTDSS2, SPTY2D1, TTLL5, MYBBP1A, SLC35D2, IRF7, RANBP10, SPAG9, TP53INP1, RPIA, INPPL1, NCOA2, RAPGEF1, TRIM8, OCEL1, ZFHX3, VHL, MAGOH, WIPI2, PGAP3, SETMAR, NDST1, POLR3H, SLC25A19, MGLL, USP42, REXO1, SEC24B, SPRY1, KHSRP, RBPJ, MTR, STIM1, RPS6KB2, TMEM63B, GRHPR, TLNRD1, ORC1, PIP5K1C, DDX49, SCAF1, SLC31A1, POLR2A, PTPA, SHPK, SNRNP70, DHX37, SEMA4B, RNF167, WIPF2, PBX1, FKBP15, ZNF362, TAF8, MCU, SETD1B, NOC4L, HES6, MRI1, SYVN1, NACC1, TRIB2, LTBR, NET1, ZBTB7A, STOX1, HCFC1, SAMHD1, SP1
